Gene lists read by software from the paper's tables and supplementary files (Rummagene). Names were converted to human gene symbols, whatever the organism studied; row order is not kept.

Genes (6): LCN2, LTF, MMP8, MMP9, MPO, S100A9
Column: MI2018-1574928.nxml--Peptides_matched_total
Caption: gel was carried out by mass spectrometry after trypsin hydrolysis directly in the gel (**Table 2**)  List of proteins secreted by neutrophils in adherence to fibronectin in the presence of hormonesInsulinMMP-9MMP-8MPOLFNGALLysozyme∗S100-A9

Paper: PMC5833473
